Gene lists read by software from the paper's tables and supplementary files (Rummagene). Names were converted to human gene symbols, whatever the organism studied; row order is not kept.

Genes (1922): A3GALT2, AADAT, AAR2, AASS, ABCA10, ABCC9, ABHD13, ABL1, ABT1, ACAD11, ACBD4, ACCS, ACIN1, ACKR1, ACP6, ACSM1, ACSM3, ACTA2, ACVR1, ACVRL1, ADAM15, ADAM33, ADAMTS1, ADAMTS10, ADAMTS15, ADAMTS19, ADAMTS3, ADAMTS4, ADAMTSL4, ADAMTSL5, ADCY3, ADCY4, ADGB, ADGRA2, ADHFE1, ADM5, ADNP, ADPRS, ADRB3, AFAP1L1, AGBL2, AGR3, AHDC1, AK7, AK8, AKAP8, AKNA, ALDH16A1, ALDH1A2, ALDH1A3, ALG2, ALKBH2, ALKBH3, ALPG, ALX1, ALX3, AMIGO2, AMIGO3, AMMECR1L, AMT, ANAPC4, ANGPT4, ANGPTL1, ANKDD1B, ANKFN1, ANKK1, ANKMY1, ANKRA2, ANKRD16, ANKRD29, ANKRD45, ANKRD65, ANKRD66, ANKUB1, ANO1, AOPEP, AP4M1, APCDD1, APEX1, APOBEC3C, APOBEC3F, APOBEC4, AQP10, ARF1, ARGLU1, ARHGAP1, ARHGEF25, ARHGEF28, ARL4D, ARMC2, ARMC3, ARMH1, ARNT, ARSI, ASB13, ASB7, ATAD3B, ATF3, ATN1, ATP2B4, ATP8B2, ATP8B4, ATRAID, AXIN2, B3GALT6, B3GLCT, B3GNT9, B4GALT1, B9D1, B9D2, BAHD1, BBOF1, BBS1, BBS12, BBS5, BCAT1, BCHE, BCL3, BCL7C, BCL9, BCL9L, BCLAF1, BDKRB1, BDKRB2, BET1L, BICD1, BICRA, BLOC1S4, BMF, BMP1, BNC2, BOC, BRAT1, BRD3, BRPF1, BST2, BTAF1, BTBD19, BTBD7, BTG2, BTG3, BUD13, C10orf143, C10orf95, C11orf16, C11orf96, C11orf97, C12orf57, C19orf18, C19orf44, C1QTNF6, C1QTNF8, C1R, C1RL, C1S, C1orf141, C1orf54, C1orf87, C20orf96, C21orf58, C22orf15, C2orf66, C2orf76, C3, C3orf62, C3orf70, C6orf118, C7, C7orf57, CABCOCO1, CACHD1, CACNA1D, CACNA1H, CACTIN, CAD, CALHM2, CAMK1, CAPN12, CAPS, CAPS2, CAPSL, CARD9, CASKIN2, CASP9, CATIP, CATSPERD, CBX7, CBX8, CBY1, CC2D2A, CC2D2B, CCDC102A, CCDC122, CCDC13, CCDC146, CCDC148, CCDC157, CCDC17, CCDC170, CCDC180, CCDC191, CCDC194, CCDC198, CCDC24, CCDC30, CCDC33, CCDC40, CCDC57, CCDC60, CCDC61, CCDC66, CCDC71, CCDC71L, CCDC74A, CCDC74B, CCDC78, CCDC8, CCDC81, CCDC97, CCL7, CCN1, CCNJ, CCNL1, CCNL2, CCNT1, CCR10, CD164L2, CD200, CD2BP2, CD81, CD93, CDC14A, CDC16, CDC42EP4, CDCP2, CDH24, CDH3, CDHR3, CDHR4, CDK20, CDK3, CDK4, CDK9, CDKAL1, CDKL1, CDKN1A, CDON, CDPF1, CEBPB, CEBPD, CEBPZ, CELF6, CEP112, CEP126, CEP128, CEP135, CEP164, CEP290, CEP43, CEP68, CEP70, CEP83, CEP89, CEP95, CES4A, CFAP100, CFAP107, CFAP119, CFAP126, CFAP144, CFAP157, CFAP161, CFAP206, CFAP221, CFAP251, CFAP263, CFAP299, CFAP300, CFAP410, CFAP418, CFAP43, CFAP44, CFAP45, CFAP46, CFAP52, CFAP54, CFAP57, CFAP58, CFAP65, CFAP69, CFAP70, CFAP73, CFAP74, CFAP77, CFAP90, CFAP91, CFAP95, CFAP96, CFAP99, CFI, CGREF1, CGRRF1, CHAMP1, CHD1, CHD3, CHERP, CHST10, CHST12, CHST14, CHST3, CHSY1, CIBAR2, CIC, CIMAP1B, CIMAP3, CIMIP1, CIMIP5, CIRBP, CITED2, CLBA1, CLCF1, CLDN1, CLEC11A, CLEC19A, CLHC1, CLK2, CLXN, CNGA4, CNGB3, CNN3, CNPY4, CNTLN, CNTROB, COG3, COG7, COL5A1, COL5A3, COL6A1, COL6A2, COL6A3, COMMD6, COQ7, COQ8B, CORO1B, CORO1C, CPSF7, CPXM1, CREBZF, CRISPLD2, CROCC, CROCC2, CRTAP, CSPP1, CSRNP1, CSRP1, CSTF1, CSTF2T, CTBP2, CTDSP1, CTDSP2, CTF1, CTNNBL1, CTPS1, CTSL, CTSO, CTTNBP2, CTU1, CTU2, CUEDC1, CYB5D1, CYP1B1, CZIB, DALRD3, DAW1, DAXX, DBN1, DBR1, DCAF16, DCDC1, DCDC2B, DCHS1, DCHS2, DCN, DCP1B, DDAH2, DDX10, DDX17, DDX18, DDX39B, DDX5, DDX50, DDX51, DDX55, DDX59, DEFB124, DENND2A, DENND2B, DENND6A, DENND6B, DERL2, DET1, DHFR2, DHX33, DHX9, DIDO1, DIMT1, DIO3, DIPK1B, DIS3L2, DIXDC1, DLEC1, DNAAF1, DNAAF11, DNAAF2, DNAAF3, DNAAF4, DNAAF5, DNAH1, DNAH10, DNAH11, DNAH12, DNAH2, DNAH3, DNAH5, DNAH6, DNAH7, DNAH9, DNAI1, DNAI2, DNAI3, DNAI4, DNAI7, DNAJB13, DNAJC10, DNAJC27, DNAJC3, DNALI1, DNPEP, DNPH1, DORIP1, DPF2, DPH1, DPH7, DRC1, DRC12, DRC2, DRC3, DRC5, DRC7, DRC8, DRC9, DSCAML1, DSPP, DTHD1, DTWD1, DTX3, DTX3L, DUS3L, DUSP1, DUSP11, DVL2, DVL3, DYDC2, DYNC2H1, DYNC2I1, DYNC2LI1, DYNLT1, DYNLT2B, DYNLT4, DYNLT5, DZANK1, DZIP1, DZIP1L, E2F4, E2F6, EBF4, EBLN2, ECSCR, ECT2L, EDNRA, EEF1AKMT1, EEF1AKMT3, EEF2KMT, EEFSEC, EFCAB10, EFCAB12, EFEMP2, EFHB, EFHC1, EGR1, EGR3, EHMT1, EID1, EIF2B1, EIF3M, EIF4A1, EIF4A3, ELAVL1, ELK3, ELMOD2, ELP2, EMILIN1, EMILIN2, EML3, EMX2, ENKD1, ENKUR, ENPP1, EPC1, EPHB4, ERF, ERI1, ERLN, ERN1, ESPNL, ESR1, ETAA1, EVA1C, EVC, EVC2, EXOSC2, EXOSC8, EXT2, F10, F3, FAAP20, FAF2, FAIM, FAM110C, FAM110D, FAM120B, FAM162B, FAM20A, FAM216B, FAM227A, FAM43A, FAM86B1, FAM86B2, FAM8A1, FANK1, FAU, FBH1, FBLN1, FBXL12, FBXL22, FBXL7, FBXL8, FBXO17, FBXO21, FBXO36, FBXW9, FCGRT, FFAR1, FGF10, FGF7, FGFR1, FGFRL1, FHAD1, FHIP2A, FHIP2B, FKBP10, FKBP7, FKRP, FLACC1, FMO1, FOS, FOSB, FOSL2, FOXJ1, FOXJ2, FOXK1, FOXL2, FOXL2NB, FOXO1, FOXO6, FPGS, FUCA2, FUS, FXYD6, FYB2, FZD7, FZD8, G3BP1, GABPB2, GALNS, GANAB, GAR1, GAS1, GASK1A, GATA2, GATA5, GATA6, GATAD1, GCDH, GCFC2, GDF3, GFPT2, GFRA1, GGT5, GIGYF1, GIPR, GJA4, GJB7, GJD3, GK5, GLB1L2, GLI2, GLI3, GLIPR2, GLT8D2, GMEB2, GMNC, GMPPA, GMPPB, GNA11, GNG11, GON7, GOSR1, GP5, GPR142, GPR156, GPR161, GPR20, GPX7, GRAMD1A, GRAMD2A, GRAMD2B, GREB1, GREB1L, GRIN3B, GRWD1, GSDME, GTF2B, GTF2H2C, GTF2IRD2, GTF2IRD2B, GTPBP3, GUCA1B, GUCY1A2, H1-10, H3-3B, H4C11, H6PD, HAS1, HAUS5, HDAC7, HECTD2, HEXD, HGSNAT, HIC1, HIF3A, HIGD1C, HMGB1, HMGN2, HMGN4, HNRNPA0, HNRNPA1, HNRNPA1L2, HNRNPA2B1, HNRNPA3, HNRNPD, HNRNPDL, HNRNPF, HNRNPK, HNRNPR, HNRNPU, HNRNPUL1, HOATZ, HOXA1, HOXA2, HOXA3, HOXA4, HOXA5, HOXA6, HOXA7, HOXA9, HOXB1, HOXB2, HOXB3, HOXB4, HOXC4, HOXC5, HOXC6, HOXC8, HOXC9, HOXD3, HOXD4, HOXD8, HPSE, HRNR, HSD17B14, HSF4, HSPB6, HYDIN, HYI, HYKK, ICA1L, ID1, ID3, IER2, IER5, IFFO1, IFITM1, IFITM3, IFNA10, IFNA17, IFT140, IFT172, IFT27, IFT38, IFT43, IFT46, IFT52, IFT54, IFT56, IFT70B, IFT81, IFT88, IGF2, IGFBP4, IGFBP5, IGFBP6, IGSF9B, IK, IKZF4, IL10, IL11RA, IL15RA, IL17RC, IL17RD, IL2, IL5RA, ILF3, IMPG2, INAFM1, ING1, INMT, INO80E, INPP4B, INPP5E, INPPL1, INTS10, INTS11, INTS15, INTS3, INTS5, INTU, IQANK1, IQCB1, IQCC, IQCN, IRAG1, IRAK1BP1, IRF2BP1, IRF2BPL, IRF3, IRS1, ISLR, ISOC1, ISYNA1, ITPR1, JMJD4, JMJD8, JOSD1, JPH2, JUN, JUNB, JUND, KANK2, KAT2A, KAT5, KAT8, KATNIP, KBTBD6, KCNB1, KCNC3, KCNG1, KCNK15, KCNK6, KCNQ4, KCNRG, KCTD14, KCTD15, KCTD20, KDM1A, KDM4B, KDM6B, KDR, KHDRBS1, KHNYN, KHSRP, KIAA0753, KIAA0825, KIAA2012, KIF27, KIF7, KLF10, KLF2, KLF4, KLF9, KLHL14, KMT2D, KMT5A, KMT5C, KRTCAP2, KTI12, KY, L3HYPDH, L3MBTL3, LAG3, LAMA2, LAMA3, LAMA4, LAPTM4A, LATS1, LAYN, LBR, LCA5, LCMT2, LCN10, LCN12, LCN6, LDB1, LDLRAD1, LDLRAD2, LDLRAD4, LEF1, LENG1, LENG8, LGALS3BP, LGI2, LHFPL6, LIFR, LIG3, LIN37, LINS1, LMAN2L, LMF1, LMNA, LMNTD1, LONRF2, LRCOL1, LRFN3, LRGUK, LRP6, LRRC10B, LRRC23, LRRC34, LRRC3C, LRRC41, LRRC43, LRRC46, LRRC56, LRRC71, LRRC74B, LRRIQ1, LRRK1, LRRN2, LRRN4CL, LSM2, LTBP3, LTBP4, LTO1, LTV1, LXN, LYRM1, LYVE1, LZTS2, MACROH2A2, MAFF, MAK, MAK16, MAMDC2, MAML1, MAML3, MAN1A2, MANBAL, MAP3K19, MAP3K6, MAP3K8, MAP4K5, MAPK15, MAPK1IP1L, MAPK7, MAPRE1, MARCO, MARK3, MARVELD1, MAT2A, MATCAP1, MATN1, MAX, MBOAT1, MCL1, MCMBP, MDC1, MDH1B, MDK, MDM4, MED17, MED22, MED30, MEGF6, MEIS1, MEIS2, MEIS3, MELTF, METAP1D, METTL1, METTL14, METTL24, METTL25B, METTL27, METTL3, MEX3A, MFHAS1, MICAL1, MICAL3, MIDEAS, MIDN, MIIP, MINAR2, MINDY4, MIS12, MKS1, MLLT1, MLLT10, MMP19, MMP23B, MMRN1, MNS1, MNT, MOK, MORN1, MORN5, MOV10, MPDZ, MPHOSPH10, MPZL1, MRC2, MRGPRD, MRGPRF, MRI1, MRTFA, MS4A4A, MS4A8, MSH6, MSL1, MSL2, MSLN, MSTO1, MSX1, MT1E, MTA1, MTFMT, MTHFR, MTMR12, MTR, MTRFR, MUC16, MUC20, MUS81, MVB12A, MYADM, MYBBP1A, MYC, MYLIP, MYLK, MYNN, MYO15B, MZF1, NAA16, NAB2, NAF1, NAGA, NASP, NAXE, NCOA5, NDN, NDOR1, NEK10, NEK11, NEK5, NEK9, NES, NEURL1B, NEURL2, NFASC, NFATC2IP, NFATC4, NFIL3, NFKBIZ, NFRKB, NGF, NHLRC4, NID1, NLGN2, NME3, NME4, NME7, NME9, NOL11, NOL8, NOLC1, NOM1, NOP56, NOP58, NPDC1, NPHP1, NPHP3, NPR1, NPR2, NR2C1, NR2F1, NR2F2, NR4A1, NR4A2, NR4A3, NRF1, NRIP1, NRM, NSA2, NSUN7, NTN5, NTRK1, NUBP1, NUMA1, NUMB, NUMBL, NUP107, NUP160, NUP205, NUP35, NUP54, NXNL2, NXT1, NYNRIN, OAF, OBSL1, ODAD1, ODAD2, ODAD3, ODF2L, OGFOD2, OGG1, OLFML1, OLFML3, OPTC, OR10G7, OR10G8, OR10H2, OR11G2, OR13C4, OR13C9, OR1M1, OR2A4, OR2B2, OR2B3, OR2J1, OR2J2, OR2L3, OR2M5, OR2M7, OR2V1, OR2V2, OR4A15, OR4D2, OR4E2, OR4K2, OR4K5, OR4X2, OR51B4, OR51D1, OR51F2, OR51I1, OR51I2, OR51Q1, OR51T1, OR52A1, OR52I1, OR52I2, OR5AC2, OR5K1, OR5K3, OR5M3, OR5T2, OR5T3, OR6C2, OR6C74, OR7A10, OR8B8, OR8H2, OR8H3, OR8K5, OR9Q2, OSBPL5, OSCP1, OSR2, OVGP1, P2RY11, PABPC4L, PAEP, PAMR1, PAPLN, PARD6B, PARP10, PARP16, PARP9, PATZ1, PAWR, PAX2, PBRM1, PBX1, PBX2, PCED1A, PCF11, PCID2, PCIF1, PCNX3, PCOLCE, PCYOX1, PDCD7, PDE1C, PDE8B, PDGFC, PDGFRA, PDGFRB, PDLIM4, PDLIM7, PDPN, PDS5B, PEX6, PFAS, PGF, PGM5, PGR, PHC1, PHETA2, PHF12, PHF13, PHF19, PHF2, PHLDB1, PHYKPL, PI15, PI4KB, PIAS1, PIAS3, PIERCE1, PIGT, PIK3R1, PIM1, PINLYP, PIP5K1A, PKD2, PKDCC, PKNOX1, PLA2G4A, PLAGL2, PLAT, PLCB3, PLEKHF1, PLEKHG2, PLEKHG3, PLEKHG7, PLEKHH2, PLEKHH3, PLK3, PLOD1, PLPP3, PLSCR3, PLTP, PLXDC1, PLXNB1, PLXND1, PMS1, PNKP, PNN, PNRC1, POC5, PODN, PODXL, POFUT2, POGLUT1, POGLUT2, POGLUT3, POLD3, POLDIP3, POLR1C, POLR1E, POLR1F, POLR2H, POLR3H, POM121, POMGNT2, POU2AF3, POU5F1, POU5F1B, PPIB, PPIL6, PPM1D, PPM1K, PPOX, PPP1R10, PPP1R12A, PPP1R15A, PPP1R15B, PPP1R42, PPP1R8, PPP4R3A, PPRC1, PPWD1, PRAMEF25, PRDM11, PRDM5, PREB, PRELID3A, PRICKLE2, PRIMPOL, PRKAA1, PRMT1, PRMT5, PROCR, PROSER3, PRPF38A, PRPF40B, PRPF8, PRR12, PRR14, PRR29, PRR3, PRRC2A, PRRX1, PRSS33, PRXL2C, PSEN2, PSENEN, PSKH1, PSPC1, PTBP1, PTCD1, PTEN, PTGFRN, PTGIS, PTK7, PTMS, PTPRS, PTTG2, PUSL1, PXN, PYCR2, QPRT, QTGAL, QTRT2, RAB11FIP2, RAB34, RAB36, RAB3IL1, RABL2A, RABL2B, RAI1, RALGPS2, RAMP1, RANGRF, RARA, RARRES1, RASIP1, RASL11A, RASL12, RASSF7, RASSF9, RAVER1, RAX2, RBBP4, RBBP6, RBIS, RBM12, RBM14, RBM17, RBM23, RBM39, RBM42, RBM43, RBM45, RBM7, RBMS1, RBMXL1, RBP1, RD3, REC8, REELD1, RELA, REM1, RERG, RESF1, REV1, RFT1, RFX2, RFX3, RFXANK, RFXAP, RHOB, RHOJ, RHOU, RIBC2, RIIAD1, RING1, RIPOR3, RNASE4, RNASEH2B, RNASEH2C, RNF122, RNF139, RNF150, RNF19A, RNF207, RNF212, RNF215, RNF216, RNF217, RNF40, ROR2, RP1, RPAP3, RPGRIP1L, RPL10A, RPL15, RPL22, RPL35A, RPN1, RPRD2, RPS27, RRAGA, RRP1B, RRP9, RRS1, RSPH1, RSPH10B, RSPH10B2, RSPH4A, RSPH9, RSPO1, RSPO3, RTL10, RTL6, RUSF1, RUVBL1, RXFP2, RYK, S100PBP, S1PR2, SAFB2, SALL1, SAMD11, SAMHD1, SAP30L, SARM1, SAXO2, SAXO6, SCAF8, SCAMP4, SCARA3, SCGB1D1, SCGB1D4, SCGB2A1, SCMH1, SCNN1D, SDAD1, SDC2, SDR42E2, SEC24D, SEC61B, SECISBP2, SEL1L2, SELE, SELENOM, SELP, SEMA4C, SEMA5B, SENP6, SENP7, SEPTIN9, SERPINE3, SERPINF1, SERPING1, SERTAD1, SERTAD3, SERTM1, SETD1A, SETD1B, SETMAR, SF1, SF3A2, SF3A3, SF3B1, SF3B4, SFPQ, SFRP4, SFXN2, SGCE, SGF29, SH3BP5, SH3PXD2A, SH3PXD2B, SHC2, SHE, SHISA5, SHQ1, SIAH2, SIAH3, SIGIRR, SIGMAR1, SIMC1, SIN3A, SIN3B, SINHCAF, SIRT1, SIX5, SLC16A11, SLC1A7, SLC24A3, SLC25A17, SLC25A25, SLC25A32, SLC29A3, SLC30A5, SLC33A1, SLC37A3, SLC45A4, SLC71A1, SLC75A1, SLC7A8, SLC9A9, SLC9C2, SLF2, SLFN11, SLFN13, SLITRK3, SMAD4, SMAD5, SMARCD2, SMARCE1, SMC5, SMCHD1, SMG6, SMIM34, SMN1, SMO, SMOC2, SMPD4, SMU1, SMYD4, SNAI1, SNAI2, SNAPC2, SNAPC4, SNED1, SNIP1, SNRNP40, SNRNP70, SNRPA, SNTB2, SNTN, SNUPN, SNX21, SNX33, SOCS2, SOCS3, SON, SOX12, SOX13, SOX17, SOX18, SP1, SP3, SPACA9, SPAG11A, SPAG11B, SPAG17, SPAG6, SPAG8, SPARCL1, SPART, SPATA17, SPATA18, SPATA6L, SPATS2L, SPEF1, SPEF2, SPEG, SPICE1, SPIDR, SPIN1, SPMIP6, SPRY2, SPTY2D1, SRC, SREK1, SRF, SRRM1, SRRM2, SRSF10, SRSF3, SRSF6, SRSF7, SSBP4, SSC5D, SSPN, SSR2, SSR3, STAG1, STARD3NL, STAT5B, STAT6, STEAP4, STIM1, STIMATE, STING1, STK3, STK33, STK36, STMND1, STOML3, STON1, STRA6, STRA8, STT3A, STX16, STX18, SUCO, SUFU, SULF2, SUN1, SUOX, SUPT16H, SURF4, SUSD3, SWSAP1, SYDE1, SYNGAP1, SYPL1, SYS1, SYT15, SYVN1, TACC1, TACR1, TAF11, TAF6L, TAMALIN, TAS2R5, TAS2R7, TASOR, TASOR2, TBC1D1, TBC1D2B, TBP, TCF23, TCF24, TCF7, TCTN1, TCTN2, TCTN3, TDG, TDRD12, TDRP, TEAD2, TEAD3, TEKT1, TEKT2, TEKT4, TELO2, TENT4B, TENT5A, TEX10, TGFB1I1, TGFBR3, TGIF1, TGIF2, TGS1, THAP11, THAP12, THAP7, THBS3, THOC5, THSD4, THSD7A, THUMPD1, TIA1, TIGD4, TIGD5, TIMP3, TIPARP, TIPE3, TLE1, TM9SF1, TMCO6, TMED10, TMEM109, TMEM121, TMEM132C, TMEM138, TMEM161A, TMEM179B, TMEM18, TMEM185B, TMEM190, TMEM200A, TMEM200B, TMEM212, TMEM216, TMEM218, TMEM221, TMEM231, TMEM232, TMEM234, TMEM248, TMEM252, TMEM35B, TMEM39A, TMEM39B, TMEM43, TMEM50B, TMEM67, TMEM68, TMEM80, TMEM88, TMEM98, TMT1A, TNFRSF19, TNFRSF1A, TNFRSF21, TNFSF14, TNRC18, TNRC6A, TNS2, TOE1, TOGARAM2, TOR3A, TP53, TP53I11, TP53RK, TP73, TPCN2, TPPP3, TPRKB, TRA2A, TRA2B, TRAF5, TRANK1, TRERF1, TRIM27, TRIM28, TRIM38, TRIM39, TRIM4, TRIM45, TRIM5, TRIM65, TRIM73, TRIOBP, TRIP6, TRMT1, TRMT112, TRMT44, TRMT61A, TRPC1, TSC22D2, TSEN2, TSEN34, TSGA10, TSHZ2, TSHZ3, TSKU, TSNAXIP1, TSPAN2, TSPAN4, TSPOAP1, TSPYL5, TSSC4, TSTD2, TTC12, TTC14, TTC16, TTC17, TTC21A, TTC21B, TTC28, TTC34, TTLL10, TTLL3, TTLL6, TTLL9, TUB, TUBB6, TUBD1, TUBE1, TUBGCP3, TULP1, TUSC1, TXLNA, TXNDC15, TYMP, TYW2, U2AF2, UBE2G2, UBE2I, UBTF, UBXN10, UBXN11, UFSP1, ULK4, UMODL1, UNC119B, UNC50, UNK, URB1, URB2, USP1, USP21, USP36, USP43, UTP14C, UTP23, UTP3, VAMP5, VANGL1, VCPKMT, VEZF1, VMAC, VPS13B, VPS54, VWA3A, VWA7, VWCE, WDR1, WDR19, WDR27, WDR35, WDR38, WDR46, WDR49, WDR54, WDR6, WDR73, WDR74, WDR75, WDR77, WDR81, WDR86, WDR90, WDR93, WFDC2, WFDC8, WFS1, WIZ, WNT2B, WNT4, WRAP53, WRN, WT1, XPNPEP1, XRCC5, XRN2, XXYLT1, YAE1, YJU2B, YTHDF2, ZBBX, ZBED3, ZBED5, ZBTB10, ZBTB12, ZBTB21, ZBTB22, ZBTB26, ZBTB39, ZBTB40, ZBTB46, ZBTB8A, ZCCHC4, ZDHHC1, ZDHHC11, ZFAND1, ZFP2, ZFP3, ZFP36, ZFP36L1, ZFP69, ZFP82, ZFPM1, ZFPM2, ZFTA, ZFYVE21, ZHX2, ZKSCAN2, ZKSCAN3, ZKSCAN7, ZKSCAN8, ZMPSTE24, ZMYND10, ZNF10, ZNF12, ZNF135, ZNF136, ZNF14, ZNF140, ZNF146, ZNF16, ZNF169, ZNF174, ZNF181, ZNF19, ZNF20, ZNF202, ZNF208, ZNF214, ZNF23, ZNF239, ZNF256, ZNF257, ZNF263, ZNF266, ZNF268, ZNF276, ZNF280D, ZNF3, ZNF320, ZNF322, ZNF324, ZNF324B, ZNF329, ZNF331, ZNF333, ZNF34, ZNF343, ZNF347, ZNF354C, ZNF384, ZNF391, ZNF394, ZNF407, ZNF410, ZNF423, ZNF425, ZNF43, ZNF440, ZNF442, ZNF446, ZNF45, ZNF454, ZNF467, ZNF473, ZNF474, ZNF48, ZNF496, ZNF497, ZNF500, ZNF502, ZNF503, ZNF507, ZNF511, ZNF512, ZNF512B, ZNF516, ZNF517, ZNF529, ZNF548, ZNF557, ZNF558, ZNF559, ZNF561, ZNF580, ZNF584, ZNF585B, ZNF593, ZNF594, ZNF597, ZNF599, ZNF606, ZNF609, ZNF611, ZNF614, ZNF618, ZNF625, ZNF627, ZNF629, ZNF639, ZNF660, ZNF662, ZNF665, ZNF669, ZNF699, ZNF70, ZNF703, ZNF709, ZNF718, ZNF740, ZNF747, ZNF75A, ZNF764, ZNF77, ZNF771, ZNF777, ZNF783, ZNF787, ZNF799, ZNF813, ZNF816, ZNF83, ZNF835, ZNF837, ZNF84, ZNF846, ZNRD2, ZNRF3, ZRANB2, ZSCAN12, ZSCAN18, ZSCAN21, ZSCAN25, ZXDC, ZYX
Column: 41467_2020_20087_MOESM11_ESM.xlsx-Supplementary_Data_8B-FinucaneSEG_Fallopian_Tube
Caption: S-LDSC. We determined that the non-coding annotations retained the bulk of the overall signals (**8**)  Supplementary Dataset 8

Paper: PMC7721881 (part 33 of 81)
